Paper: PMC11507033
Source: Rummagene, which extracts columns of genes from supplementary tables. Genes are given as human symbols even where the study used another organism, and not in the table's order.

Column: genes-15-01248.nxml-Table_A1-Gene
Genes (19): CDC20 PLK1 CTNNB1 ESR1 ITGB2 PTPRC STAT1 TLR4 RPS11 CDK1 EGFR CD4 HSP90AA1 BRD4 CCNA2 SRSF1 BRCA1 CREBBP RPS27A
